Paper: PMC7746824
Source: Rummagene, which extracts columns of genes from supplementary tables. Genes are given as human symbols even where the study used another organism, and not in the table's order.

Column: Table_1.DOCX-0-Gene
Caption: and GAPDH were chemically synthesized by TSINGKE, China. The primer sequences were listed in **Supplementary Table 1**  Click here for additional data file
Genes (5): HNRNPA2B1, NXF1, YTHDF1, TRMT112, RBMX
